Paper: PMC8624043
Gene lists read by software from the paper's tables and supplementary files (Rummagene). Names were converted to human gene symbols, whatever the organism studied; row order is not kept.

Column: genes-12-01824.nxml--Genes_Identified
Caption: novel pathogenic duplication in RPGR, c.736_745dupATCCAAGTAG; p.(Ala249AspfsTer37), were classified as Alström syndrome and RP-XL (**Table 3**)  Reclassified casesABCA4CLN3CRB1CHMUSH2ACNGA3POC1BRPGRIP1ALMS1RPGRCWC27BBS7COL18ARAB28
Genes (11): ABCA4, ALMS1, BEST1, CHM, CLN3, COL18A1, IFT54, NDP, RAB28, RDH5, TSPAN12
